Paper: PMC11769834 (part 1 of 2)
Gene lists read by software from the paper's tables and supplementary files (Rummagene). Names were converted to human gene symbols, whatever the organism studied; row order is not kept.

Column: fimmu-15-1479458.nxml-Table_3-Gene_names
Genes (10): IL6, MDK, CXCL8, LOX, HCK, CCN2, NT5E, THBS2, S100A4, CD44

Column: Table1.xlsx-identified_protein_groups-Gene_names
Genes (2226): TNPO1, ARF6, RELN, PITRM1, WDR45B, FHL3, ENO2, DDX1, EZR, EDEM1, PRKAR1A, SRP68, SERPINF2, ABRACL, DNAJB11, DMBT1, SELENBP1, PRCP, KRT10, TTN, COL12A1, CLC, CPSF1, SNX30, RBBP9, PSMA7, RPS4X, MEGF8, PTPRJ, OSBPL1A, COL4A5, SF3A3, CTSZ, CAPN1, CCL18, GART, MIA3, ESYT2, SKAP2, BPIFB1, AP2A2, TMEM43, GPX4, IGF2, PRDX1, ACO1, ACSS1, PUDP, TDRD7, IGFBP6, AK3, NIBAN2, UGP2, ADRM1, RPS11, GSR, RPS18, CALD1, SEC31A, NPM1, THBS3, EIF3J, TIMP3, SLC1A4, APP, IL6ST, ITIH4, MYO6, ELMO1, FGR, GOT2, ATP1B1, PIBF1, SOD1, MASP1, PLCB2, THOP1, TXN, HDAC1, PSMB2, CBX1, ATP6AP2, ELANE, KPNA4, KRT72, PTPRF, BTD, KRT78, TUBB4A, HSPA2, PSMB4, AIF1, SLC44A2, VPS13C, RBM25, TPR, LRP1, DENR, EIF4G1, SDC2, COL7A1, STAT6, COL4A1, CAD, CCT6A, NRBP1, PIP4K2C, CP, HNRNPA3, LOXL3, STOM, SYNGR2, EIF3K, EIF2B1, VEGFC, WDFY1, THBS4, FKBP9, TWSG1, ENPP4, VDAC3, KRT4, POLR2H, ACP2, C1S, RPN2, TCP1, GOT1, SNRNP200, MLYCD, CCT3, SLC39A10, YARS1, NCF2, DDX5, DST, CAV1, AKAP12, GNA11, GCLM, UROD, PSMD1, P4HB, TFRC, SPAG9, KRAS, PFAS, LIF, HNRNPK, S100A4, RPL3, GGACT, CTSC, GNA13, HTATSF1, SPARC, STRAP, CFL1, DUSP3, ACBD3, C1QA, WASHC4, PABPC4, SOD2, TBC1D2, GBP2, SF3B1, RPA1, USP14, CMBL, WBP2, ARL6IP5, OLFML3, COPS3, CORO1C, RALA, PODN, PTGDS, CTNNB1, PLAUR, BMP1, PSMD14, SDC4, WDR77, GRB2, FABP3, SDC1, ATP2B4, CPD, GALNT5, UFD1, PTN, CANX, SCRN1, DHX15, ACTB, HNRNPU, HLA-DMB, LACTB, SERPINC1, EEF1G, CES1, PLEC, NAPSA, PCNA, CDCP1, ITGBL1, ITIH2, PRMT1, NEFM, TSPAN6, CFB, OS9, EFHD2, RNASE6, IMPA1, CHST14, MYL6, POSTN, UTRN, LOXL1, EIF2A, YBX3, SLC2A1, STAT2, ALDH1B1, AP1B1, MAPK14, LXN, MDH2, RAB8A, NTM, TPM2, GMPPB, SERPINB8, PPM1G, ASNS, UCHL3, MESD, PFKFB2, DENND4C, STX4, HEBP2, CASP8, SEPTIN7, EVA1B, PLG, SERPINB9, PRDX4, RAB1B, MARCO, CTSF, FCN1, EIF4A1, ZG16B, KYNU, SPRYD4, APBA1, RMDN3, NMT1, MAP1A, RPS8, RALB, QSOX1, LAMP2, TRIOBP, CLEC3B, MICAL1, PFKM, ATP2B1, KCNAB2, HSDL2, REXO2, PARVA, LGALS3, LY96, RBBP7, TGM2, PSMD12, NIT2, TCIRG1, MX1, KRT13, CSRP1, NUDCD1, CSTB, AIMP1, HMOX1, ACAA1, DYNC1LI1, DYNLT3, ENO1, DDX23, SFTPB, ELMOD1, APRT, FBN1, PGAM1, SORD, HEXA, KRT1, VPS35L, HSD17B12, LONP1, LDLR, SIGLEC1, TRIM25, VBP1, GM2A, IPO7, ANXA11, THY1, EPS15L1, GBA1, PTPN6, AP1M1, CCN2, BPNT1, SACM1L, DOC2A, INPP1, CCT2, NID2, PRIM2, CAVIN1, MPZL1, CTSD, RCSD1, KRT16, PML, PLEK, ENPP2, EEF1B2, ARF4, EIF3L, ICAM1, MLEC, NUCKS1, CHMP4B, STMN2, ETFA, RARRES2, EFEMP2, PPA1, HSPH1, VAMP7, MAPK1, ARPC5L, RPS2, CPQ, SRSF2, B4GALT5, HSPA9, DDAH2, LUM, VIM, MFAP4, ERGIC1, ZC3H18, GLUL, MYL9, DAPK1, UBR4, GNAI1, DARS1, SQOR, PCLO, RAP1GDS1, OLFML2A, RRM2B, LAP3, RRAGC, SF3B3, DAG1, RGS10, SRRT, SEC24D, UBE2K, C1QBP, DLG1, SBDS, EIF4A3, PSMC3, ITGB5, HLA-DPB1, ACTR2, TPI1, LTBP3, MAN2B2, EIF2S2, DIP2B, ACOT7, APMAP, GPRC5A, RAP1A, SERPINE2, MAPK15, SNRPA, NCKAP1L, PSMB9, THEMIS2, NRP2, TUBB, CLEC11A, GFPT1, PLCG2, DDX17, COL16A1, VAMP8, HS6ST1, ADAM23, PTPN1, CYBA, OAS3, EIF3H, TIMP1, TM9SF2, ARRB1, PSMC4, ITIH3, NES, PYGB, NAV2, COPS4, RAP1B, MXRA5, RPL6, MTDH, FAT1, PTK2, PCMT1, PTGR1, EIF4E, ESD, RECK, BGN, HSPA8, RABGGTB, DLST, CPNE3, CD82, LTBP4, EIF3M, GGCT, RELA, FKBP4, ADSL, APPL1, DCHS1, SEMA7A, ARRB2, CPPED1, CLN5, FGF7, BAG3, RAB31, EIF4G2, PLAU, EXT2, COMT, MAP1B, SYNCRIP, ALB, PSME1, DNAJB9, ANP32E, RPL18, PTPN23, CD163, RPLP1, RAB13, LDHA, CPNE1, RNPEP, CTSH, DAD1, RHOBTB3, VPS11, HVCN1, OSBPL11, HNRNPDL, MARCKSL1, CYB5R3, ATP5F1B, RCN1, ELOC, CEMIP, SPG21, CYFIP1, MMP2, PLXNB2, S100A10, EEF2, BRCC3, EFTUD2, NLN, TIMP2, RRM2, DRC2, HP, CCAR2, ALDH2, PGD, WDR1, RPS25, EPHB2, PTBP1, SERPINF1, ETHE1, PFN1, EML2, THSD4, COMMD7, TMED9, PDGFRB, PDIA4, KCTD12, HDHD3, NTN4, NIT1, F2, HSP90AB1, HMGB1, DOCK11, PPP4C, PLOD3, GAPDH, IFI16, OAS2, PIK3AP1, CBR1, NQO1, MYLK, TPM4, RPL5, LY75, PPP1R12A, KRT8, MGAT5, HMGA2, TXNRD1, B4GALT1, HLA-B, CFL2, PLBD2, MINPP1, YWHAZ, PTPRS, APEX1, COL15A1, LPP, SAFB, ARG1, COPS7A, SERPING1, GNG5, ATP6V1H, STK10, SUCLA2, CD44, SFPQ, CRIP2, SPOCK1, SYNE1, STMN1, EPHA2, DPP3, LAMA2, NIBAN1, VTA1, CRMP1, BCAM, FARSB, TNFAIP6, LSAMP, HAT1, NEO1, GNPTG, HNRNPAB, TFG, FBXO6, GRPEL1, RPL8, TPK1, LPAR1, SNRPE, EIF3I, LOXL2, ALOX5AP, CAPZA2, F10, BAG2, PDLIM7, C1QTNF1, MACROH2A1, ALPK3, C7, CLIP1, HDGFL2, EEF1D, ANGPT1, EFNB1, EOGT, IQGAP1, ISOC1, NME1, ENG, TYMP, PLIN3, CEP350, GSK3B, FAHD1, ZNF207, EPRS1, CPA4, MYG1, GALC, FARSA, L3HYPDH, REEP5, TIGAR, MYH10, TSPAN9, RND3, STAT1, PRKAR2A, KPNB1, HPX, BDKRB2, FMNL1, LMAN2, LMNB2, H6PD, SRP14, PRPF19, AZU1, FBLN5, PEX14, NCKAP1, MCEMP1, PLAA, THUMPD1, TALDO1, PIN1, SPTAN1, DSP, LNPEP, RPS6KA3, RPRD1B, TXNL1, SAMHD1, CARM1, RTCB, CMPK1, RPS28, PLBD1, PLOD2, IGFBP2, ATP6V1C1, CD46, VPS35, MCTS1, HNRNPM, ANXA4, PARK7, VPS16, ANP32B, MAPRE1, VAPA, COPA, NAGLU, PPT1, MFGE8, PAMR1, POTEF, SSRP1, DDX21, TMEM109, DDX39B, RPS3A, RO60, PRTN3, NAGK, BKGD, SMARCA5, CAPNS1, VAT1L, HLA-DMA, IDH1, EML4, BLVRB, RPL24, VPS45, SPPL2A, SNX2, CUL4A, TWF1, CD276, EFEMP1, DPP4, CLIC4, RAB6C, COL4A2, WNT5A, SARNP, PMM2, APOE, BASP1, METRNL, FAM20C, CAB39, CAPZA1, SMPDL3A, IFI30, SLC3A2, GALNS, TXNRD2, GCA, TLN1, PYM1, ISG15, NAGA, EPS15, ERAP1, SERPINB12, IMPDH1, G3BP2, UBE2I, DRG2, SERPINH1, SART3, PITPNB, KRT18, DPP9, VPS26B, PDE5A, RNF213, ILF2, RAB10, VEGFA, ADK, UBA3, TPT1, TUBB3, F3, FNTA, SERPIND1, MAN2B1, ADPRS, PPCS, PHB2, PPP5C, MTAP, SNRNP70, PRG2, CD74, SRPX, EMILIN1, DPYSL3, NDUFV1, CHMP1B, COL6A2, ZPR1, PTPRG, QKI, ASL, PREP, MAMDC2, HSD17B4, SUB1, FKBP3, NAMPT, CTSL, DNAJC7, NUDC, PSMA1, CLSTN1, FHL2, SNAP23, AZGP1, IPO5, PTK7, RTN4, PLXDC2, BIN2, APOB, CNPY3, KRT3, RGS2, GC, DCBLD2, ITGA3, NEU1, SHTN1, UQCRFS1, MYO1C, NAPA, ALOX5, NEXN, PRG3, CADM1, KYAT3, RBM8A, UBAP2L, PSIP1, RPL18A, CLDN11, IFIT2, ERO1A, KRT77, DYNC1H1, BZW2, GALNT10, HIBCH, GPC1, PTGES3, YIF1B, GNB2, DIAPH1, ALDOA, MSR1, EML1, CNDP2, ANXA5, SDHA, PSMD2, NUP37, AIMP2, HNRNPC, DBN1, NRP1, FKBP15, IRF5, DCTN3, CDH11, PPIB, SLC16A3, RAI14, WNK1, CTSK, COMP, RPS23, TSPAN4, ATP6V1B2, CDV3, PACSIN2, HSPA5, GDF15, TBCB, MMP14, NPEPL1, PURA, TPBG, PSPH, HNRNPUL1, ECM1, EIF3F, RAB21, PSMB6, MUC5AC, VSIG4, RNH1, WARS1, PAK2, LMNA, SNX12, EGFR, ITGB2, MVP, PGP, DNAJA2, CAPRIN1, FTL, GRHPR, SERPINA1, FH, RPL35A, NUDT2, COPE, USP5, SRM, TREM1, RANBP3, XRCC5, FKBP14, ARL8A, LASP1, LRPPRC, MYO1B, ACTN1, CD151, HCFC1, HDDC2, CHMP4A, TOLLIP, CTNNA1, MPI, AXL, MAN1C1, PECAM1, CAT, EDF1, FN3KRP, NUDT21, ITGB1, EHBP1L1, PPP1R9B, AP3S1, ARPC5, ITGAX, CLTC, NACA, C1RL, ANXA3, ALCAM, RPL22, PFKL, RPL7, MANF, HACD3, ADH5, SPON2, AK1, GPI, LANCL1, RPL13, NUCB1, USO1, CKB, PGLYRP1, ELAVL1, PIK3R1, CACYBP, IDI1, PSAP, TMEM33, PTMS, NT5C2, SDF4, RASA1, ME1, ASPH, PRDX3, CA1, MANBA, HK3, PVR, GPC4, FN1, TAX1BP3, PDHA1, GSTK1, RAB35, ST3GAL1, FLNC, QDPR, SLPI, CRYZL1, XRCC6, CD99, PXDN, GSTT1, EHD1, PEA15, EIF3B, MSN, CDC37, CAMK2D, RNASE3, PARP12, EWSR1, MPST, PSMD3, TXNDC17, ARIH1, EHD2, LTBP1, DLD, AP3B1, WDR5, ATG3, PAG1, COQ9, SF3A1, PGLS, PSMB1, FSCN1, GPC6, TWF2, SKP1, PSMB7, CNP, RNMT, PGC, IWS1, CS, MPO, NME3, PTMA, HNRNPL, HSPA13, TBCA, SIAE, IDE, FABP5, LMNB1, BCAT1, GSTM2, OPTN, TAGLN2, CTHRC1, ARL8B, RPL7A, RCC2, OXTR, STXBP2, GAA, GMFB, CHIA, TOP2B, RAB18, CTSG, PLCB3, MTPN, PCBP2, PLAT, PFN2, CRK, PRSS23, GSN, LTF, VPS39, TGOLN2, CAP1, PPP1CA, CUTA, ALDH9A1, HNMT, GPNMB, TAF15, EVL, MRC2, LSP1, SWAP70, NUDT5, PRKCD, WASHC5, CYBB, RAB3GAP1, ASRGL1, C5, UBA1, ILF3, SEC22B, IGFBP7, SSR4, CD99L2, SSC5D, MARCKS, RAD50, GRIPAP1, ECH1, STIP1, NUMA1, ALYREF, RPSA, CORO1B, NEK9, CYGB, CFH, PAICS, ATL3, SUMF1, RACK1, TXNDC5, CD81, SIL1, MRGPRF, COL1A2, TGFBI, SVEP1, BTF3L4, ACTR1A, TXNDC12, DCTN2, PSAT1, UGDH, DOCK8, ADA2, GIPC1, COL5A1, ARPC3, ALDOB, ACAT2, MOGS, CCL2, LAMB1, ADD3, KHDRBS1, CAND1, HS1BP3, GLTP, SKIC8, NNMT, C1QTNF5, RDX, FLII, ERLEC1, ELMO2, VAT1, UBE2L3, SMS, SFTPD, SEMA3A, PDAP1, CPVL, FAP, SVIL, AP2S1, FNBP1, CMAS, RGMB, ABR, SNX27, OLA1, CUL2, ADPRH, DIABLO, RRAS, FERMT2, KARS1, AKR1A1, APLP2, ANXA1, PTPA, FARP1, HIBADH, TMOD3, UPF1, JUP, SERPINB6, SH3BGRL, CREG1, NAXE, PRR12, IGL, H1-0, RPS12, AKR1D1, MMP19, PDXK, YWHAE, HMGA1, HMGCL, MATR3, FMOD, MSRA, PLD3, GNB4, OSMR, MYADM, PDIA6, ATP1A1, GNB1, HMOX2, CHI3L1, PRPF8, LSM2, H1-5, HGF, KIF5B, PGRMC1, SLC1A5, SLC27A3, PSMB10, RPS3, GFUS, RPS14, LYZ, IDH3B, MLKL, ME2, SEC23B, TFPI2, PA2G4, CNBP, HUWE1, S100A12, FUCA1, APIP, ITGAV, HGS, CNN2, P2RX4, MMP10, RPL12, COL14A1, CORO1A, FLRT2, ACLY, PSMC2, MAT2B, ETF1, HCK, PARP4, IDUA, HSPG2, CAPN2, VAV1, SERPINB2, RARS1, PPM1A, GNG12, INF2, UGGT1, SNX9, GATD3, CNPY2, ACOT13, TMBIM1, CTSA, AP3D1, APOH, CEACAM6, GALNT6, MT1E, NDRG1, GRN, SERINC1, LMAN1, PSMD9, HSPE1, SNTB2, FCGR1A, PLOD1, ROBO1, CRYZ, SLC4A7, CYRIB, GIMAP4, CCDC80, ITIH1, AGA, GPX1, CLTB, RBP4, S100A11, KRT7, KRT2, EIF4B, COTL1, PSMG2, FKBP10, UFL1, HAGH, GALM, TUBB8, ARSB, GPA33, GLB1, GMPR2, HK2, APOD, GFRA1, RECQL, EXT1, CYB5B, PTK2B, PPP2R1A, F5, RAB5B, AP2A1, COL6A1, DSTN, VDAC2, QNG1, ERH, BCAT2, HEBP1, PDE6D, VCP, NASP, ESYT1, VASP, FLNB, EPB41L2, ATP5IF1, GJA1, PPIA, ACOT9, CYCS, PHYKPL, RAB14, HSPA4, IPO9, SDC3, TRIO, PRDX5, ATP1B3, PYCARD, PPP1CB, SERPINE1, USP7, EPX, HTRA2, ARCN1, ANXA7, GPS1, STIM1, MEMO1, TRIM28, EPDR1, KRT5, B4GAT1, PAFAH1B2, MATN2, PCDH18, LAMC1, SEMA5A, ABCE1, ACTR3, LAMB2, PTPRK, ERAP2, FLOT2, PHGDH, SERPINB1, MYH9, AHSA1, GLIPR2, EDIL3, CAPZB, GABARAPL2, DNM2, OTUB1, SERBP1, C1QC, HSPB1, UBE2Z, WAS, MYOF, ARPC1A, FDPS, GTF2F1, JAG1, NANS, TJP1, SERPINA3, CD59, PSME3, RRBP1, GGH, DNASE2, NUDT3, CTNND1, BOLA2, SH3BGRL3, TGFB1, GSTZ1, ATIC, CARS1, EIF3A, TRAP1, RSU1, GAS6, RALY, TOR1B, ITGAM, PGM5, EIF5, NPC2, ACOX1, CPM, ALDH3A2, EIF2S1, UBLCP1, AIDA, RAB5C, PALLD, CZIB, SECTM1, RPL29, HADHA, ABHD14B, COL1A1, AGPS, CTSS, ACE, ADISSP, CD101, DDAH1, SNRPD3, DCXR, TPM3, XPO1, PDCD6, GPCPD1, RPL15, COPS8, PTPN12, ALDH1A1, RNASE2, SEPTIN11, GANAB, DSG2, NUCLEOLIN, TSG101, GSTP1, DDOST, MRC1, PSMD13, VTN, PSMD8, NRDC, SEC24C, SRSF1, NUP205, RENBP, LRRC40, PPP1R14B, NADK2, LIPA, ABCC4, SEC24A, SEC23IP, THRAP3, TMSB10, HRG, ARAP1, RNASET2, XRN2, COPB1, FLG, EPB41L1, HEXB, ANGPTL2, TMX1, COL3A1, CAST, PSMC6, HLA-C, MYBPC2, ARHGAP1, MMP3, HPRT1, CACNA2D1, HDGFL3, EEA1, FAM107B, RPL28, SETD3, SCARB2, PAFAH1B1, ACP1, BZW1, HRNR, NOTCH3, MNDA, ATP6V1A, PURB, CD55, AMBP, STX12, PCOLCE, TBC1D31, TACC2, NECAP2, UBXN4, IQGAP2, ACTL6A, UBA2, ANKFY1, LGALS1, SMARCC2, RPL19, S100A6, DECR1, PUF60, FBP2, SBSN, SEMA4B, GBE1, GDI2, ACADVL, CUTC, GMFG, NSF, DCD, PPP2CA, CC2D1A, NIPSNAP2, TGM3, OAF, IFT25, ITIH5, CBS, VASN, CHRM2, RPS5, LGALS9, EPHX1, ITGA1, IMPDH2, ARPC2, PPP1R7, LCP1, CD9, PTPN11, HMGB2, PITHD1, BUB3, CFI, VPS26C, ARHGDIA, CCT6B, VKORC1, NCK1, CXCL8, MVD, CLIC1, PEPD, KATNAL2, ADPGK, IDH2, PCBD1, PFDN4, NIF3L1, A2M, COPS2, HK1, WFS1, F13A1, APEH, AP2M1, SLC25A5, NDUFS3, AP3M1, RPL27A, FKBP7, RPA3, U2AF2, CIRBP, VCAM1, DKC1, FBN2, IFI35, CPT2, AHSG, SLC16A1, API5, BSG, ACTG1, FLG2, FAM3C, ITPA, SLC39A14, AP2B1, FHL1, ROCK2, TARS1, FABP1, GLRX3, CD109, SCCPDH, ANTXR1, MMP1, FSTL1, PCBP1, YWHAQ, EBF2, CARS2, PPP1CC, RPN1, RPS13, HNRNPR, ADO, PSMD5, SGSH, FERMT3, RANBP1, USP9X, PSMB3, IGF2R, RAB34, HARS1, FAS, CUL1, CLINT1, AK2, TBC1D9B, PLA2G15, MGST3, RPL4, DAB2IP, SELENOF, NUCB2, HNRNPF, ENOPH1, TMEM106B, TAGLN, CTTN, ABCA2, DHX9, MXRA8, CSF1, CCDC50, POGLUT3, APOBR, GNPDA1, GORASP2, ERP44, PRDX2, LTBP2, PIP4K2A, POFUT1, CSPG4, KPNA3, CROCC, PTPRC, RHOG, COLEC10, S100P, ANXA2, P4HA1, HTRA1, NMI, FTH1, TPP1, PKN1, GLO1, PSMB5, S100A8, OGFR, TSLIG1, IL6, ATP6V1E1, PALM2AKAP2, CLTA, PGM1, RPL30, SLC38A10, UQCRC1, FASN, HMGN1, LAMA4, TNXB, IGFBP4, EXOC4, SRGN, CYP27A1, DDX6, DHRS7, C3, SLC7A2, PGM2, AGT, RPL10A, FKBP5, GDI1, PPM1F, VPS18, FLOT1, SDF2L1, XPNPEP1, SPCS2, DDB1, RAB23, SEPTIN9, GNPDA2, FIS1, GLA, TUFM, G3BP1, ATP6V1G1, EPB41L3, SFN, COPG1, ALOX15, TMED2, MDH1, RUVBL2, IGSF8, LRRC17, PSMD10, STC1, TIPRL, CALR, PDLIM5, RABEP1, YKT6, CASP1, BCLAF1, SNRPD2, RUVBL1, ARHGAP25, CALML5, POR, ATRN, HDGF, G6PD, EIF3G, AASDHPPT, MGST2, STX7, PLTP, GMPS, USP15, KTN1, CDH2, DNAJC8, CD68, ARPC1B, RRAS2, CAVIN2, PSME2, PSMA6, UBA6, ITGA11, HIP1, ADSS2, DNAJC3, HLA-A, ARHGAP18, ASAH1, SUCLG2, HSD17B10, PRRC1, DCPS, DYNC1LI2, WDR11, MOXD1, CCT7, MUC5B, EHD4, PDGFD, LOX, CAP2, CNN3, IARS1, IGFBP5, VPS41, SPTBN1, ACTN4, PRKAA1, RP2, RNASE4, RPS16, DBI, BCAP31, PFN3, SFRP1, TGFBR3, TSN, CSK, MYO18A, CRLF3, INHBA, IDH3A, ATG7, XPOT, ABCC1, MME, RCN2, PDGFRA, DEK, FUCA2, ISOC2, FST, SUGT1, RPIA, SEMA3B, MYH14, ATG2A, SEC23A, GMPPA, LCN2, GREM1, HLA-DPA1, PROS1, CPE, NARS1, SF3A2, CRKL, MCAM, ADD1, NXN, BPI, LAYN, COL18A1, YWHAB, RAP2C, ALAD, HSP90AA1, GLG1, DNPEP, S100A9, SERPINB10, DPP7, STAM, ACP5, PADI2, COPB2, ERP29, HDDC3, MEAK7, DYNLT1, PEBP1, ASPSCR1, BAX, PFKP, CKAP4, QPRT, NRG1, NECTIN2, LACTB2, RPL14, NAAA, CCT8, GUK1, PRKDC, ANP32A, COL5A2, RAB11FIP4, TM4SF1, VPS26A, MYDGF, FSTL3, LGALS3BP, RBX1, ENAH, CTSB, CRELD2, RTN3, PIGR, NAPRT, CASK, CDC42BPB, ARHGDIB, ROCK1, SHMT2, JAM3, SND1, NCSTN, EXOC5, CAVIN3, SPNS1, GPD1, COLGALT1, AHCY, SCPEP1, SNX3, PNP, SLK, MYO1G, FABP4, DAB2, TKT, CBL, MAP4, CDH13, PARP1, CENPE, PSMD11, PKM, SSB, TMEM132A, IAH1, CA2, PRKCSH, LDHB, MTMR9, KRT9, CRIM1, GALNT2, LRRC59, KRT6B, CDC42, PROCR, OAS1, ACAA2, RAN, GSK3A, PDCD6IP, NIPSNAP3A, TGFB2, ORM2, SCO1, PRMT5, PPA2, TNC, FCER1G, NPTX1, STAT3, HSD17B11, GOLGB1, PAPPA, CKAP5, CCN1, NPEPPS, TFPI, ALDH1A2, GNAI3, SSBP1, MDK, ABCF1, LUC7L2, DSC1, KRT14, SNRPF, ACADM, UPP1, SRP19, KLC1, ATP6V0D1, CASP3, SORT1, ITGA5, PPP3CA, CSNK2A2, FBLN1, UBE2M, GPRC5B, CCT5, AGRN, PDGFC, SLC7A5, CAMP, HADHB, PIP, IDS, SEC13, CSRP2, ACO2, VARS1, P3H1, DCPH1, NADK, SLC16A2, DSG1, RANGAP1, LAMP1, RPS20, AKAP1, GNAS, PICALM, SLITRK6, TST, HLA-DQB1, ALDOC, RAB1A, GOLM1, YWHAG, DOK2, DCN, KRT17, NAP1L4, EIF3E, ADAM9, GSTM3, ANPEP, LRPAP1, FKBP2, VPS29, AP1G1, DNAJC13, SDCBP, THBS1, LAMA5, WDR45, ULBP2, CD47, FAH, ADAM10, NAP1L1, RPS9, TNFRSF11B, SPCS3, COL6A3, H4C1, MIF, GNAI2, ATP5F1A, BIN1, TMSB4X, SAR1A, LGMN, TPM1, GALNT1, KRT19, AIFM1, CHID1, CAPG, CCT4, GCHFR, LRRC57, TUBB4B, STC2, EIF4A2, CALU, ADAMTS1, WFDC1, PDIA3, DBNL, HNRNPD, TATDN1, CBX3, LRRFIP1, COMMD4, SRPX2, FMR1, DLAT, MAN1A1, TNFRSF1A, HADH, GLOD4, COPZ1, VCL, TMPO, TRIM21, ADAMTS7, TRPA1, BLMH, SUPT16H, HSP90B1, SPATS2L, TTR, NCF4, KRT6C, ACSL1, LTA4H, PRDX6, BANF1, VPS4B, TPP2, ANXA6, CPOX, ZBED1, IFIT1, PLS3, AKR1B1, CTBS, DPYSL2, TRPV2, RAB5A, RPL11, ACSL4, MAT2A, FBP1, ITGA2, TMED10, VWA5A, AFP, HGFAC, HYOU1, VPS36, NT5DC1, TTYH3, DTD1, SNX6, DNAJC5, AP1S2, NID1, VCAN, RFTN1, SYPL1, HLA-DRB4, EIF5B, NSFL1C, PPP6C, PRNP, SQSTM1, AP1S1, ABHD10, TBXAS1, PMPCB, LHPP, PSMA2, APOA1, GNS, FLNA, YBX1, RAB7A, GSS, PLPP3, GET3, MOSPD2, SOD3, OSBP, RPA2, PBDC1, CDH6, RPS6, GSTO1, PGRMC2, AMPD2, PGM3, PFDN2, SCRN2, PAM, PPIC, ABRAXAS2, PSMC5, ATPAF2, B2M, UCHL1, CCDC88A, TUBB6, GUSB, PSMD7, ORM1, RABGGTA, RMDN1, THBS2, BST1, NT5E, HLA-DRA, DKK3, COPS5, CHIT1, S100A13, SNX5, PGK1, RTN1, TIAL1, CD63, ARHGAP30, CRTAP, NCEH1, TF, TACC1, GCLC, HDLBP, SLC38A2, RBBP4, CD14, DOCK2, ADAMTS8, SERPINA7, CANT1, RPLP2, PPIL1, BLVRA, EIF6, SCFD1, MGST1, PAIP1, BROX, PASK, PSMD6, GBP1, GPX3, IVD, LAMTOR3, CASP14, GYG1, KNG1, DNM1L, C1R, HP1BP3, C1QB, ACSF2, ZMPSTE24, STUB1, NOP58, AHNAK, TRHDE, NONO, LRRC47, MAN2A1, DDX46, FSIP2, MMP8, PITPNA, CLNS1A, TEK, CST3, LAMTOR4, COPS6, TOM1, CASS4, AARS1, METAP2, FAM53C, PSMA3, PSMA4, CLU, HLA-DRB3, FAM120A, PSMC1, YWHAH, EIF3D, HSPD1, PTX3, LAMA1, NQO2, PITX2, ARSA, CD248, SUMF2, RAD23B, NUTF2, EXTL2, ITGAL, TP53I3, CSE1L, CTSO, APBB1IP, ATP6V0A1, TSPAN14, PYGL, DYNC1I2, M6PR, PCYOX1, HLA-DRB1, SNRPD1, RAPGEF2, SNX17, NOTCH2, IST1, MGAT1, PSMA5, FUS, AEBP1, DNAJA1, KRT6A, VDAC1
